Gene lists read by software from the paper's tables and supplementary files (Rummagene). Names were converted to human gene symbols, whatever the organism studied; row order is not kept.

Genes (231): RAI14 LAMB3 FAM13A RBCK1 KRT7 DST MBNL2 N4BP3 YEATS2 CEACAM5 TRIM21 AQP3 RELB LIPH TIAM2 SLC3A2 ADPRH HOXA11 GAL IGFBP3 TESC PDCD2L VGF SEMA5B APLP1 ACKR2 AHR UACA ARRDC4 P2RY6 ZNF93 PADI1 GRK5 CHAC1 RIMKLA SLC41A2 SLC45A3 SLC16A9 HLA-C SLC28A1 ABCG2 RHCG PPAN RLF CCDC33 ITPR1 LOXL2 TMEM45B GLP2R SLC2A6 NDRG1 ANGPTL4 KANK3 IGFBP6 CST6 DIO2 CD79A GOLGA7B SEMA7A ADGRF4 CTH GALNT18 MUC5AC DAPK2 CDA LIF FAIM DSC2 LMLN AOX1 ADM MATR3 ALDH1A3 MTUS1 SLC7A5 HACD1 CALD1 UPP1 COX16 DOK3 ALPK3 ST3GAL4 ITGA10 ZNF92 S100P MAP7D2 DNAJC25 POLR3B CLEC3A FN1 CFAP91 KRT83 GLRX2 ANO6 CEMIP ABCA4 TEC NIM1K SYNM SLC12A2 CCPG1 HLA-DRB5 DNER P2RY2 IFNGR1 FBN1 SPOCK1 CXCR4 LSMEM1 STOML1 TSKU SCNN1G INHBA LAMA3 CEACAM6 HLA-DRB1 ZSCAN5A UNC13D SACK1A BCAT1 LXN HRH1 ELL2 WNT10B TRIM5 CALHM6 TGFBI S100A9 HS6ST2 ASNS SLC9A7 ST3GAL1 BHLHE41 ADM2 STRA6 SAMD4A SH2D4A GDPD5 KRT81 MARCHF10 BMP1 OTULINL LAMC2 HLA-A KPNA7 CARMIL2 TFPI2 CTSZ ARID5A BOP1 SPNS2 TMEM198 SLC7A11 PPARG PLAC8 DNAH5 ITGB5 FAM174B SAMD9 TCIM H3C8 FGD5 ATOH8 PLA2G10 TRIM16 ITGA5 SDCBP2 STYK1 CYP26A1 SPTBN1 OAS1 GIN1 ZNF532 EPAS1 CCDC17 SLC2A12 BCAS1 VTCN1 MMD POLR1C FYN AKAP17A MFSD1 HLA-B SLC29A3 BPIFB1 NTN4 CPNE4 GGT1 PERM1 SELL BASP1 CFAP251 STON2 TXNRD1 CYP1A1 RRP15 DMRTA1 ZNF66 NAV2 PHLDB2 TRIM69 DHRS3 TARS1 KRT86 HK2 SCARB1 TEX22 CLIP4 TGM2 ADORA2B VEGFC STING1 SOX9 TFRC GPRIN3 BTC NCAPH2 LIPA FAT1 CASP14 NBPF11 TSPAN5 MEX3B SLCO2A1 DYNLT2 DDIT4 DIPK1A TNFAIP8 LOX ANKRD61
Column: 12935_2023_3067_MOESM2_ESM.xlsx-306_genes-GeneName
Caption: [18]. All primers used for quantitative real-time PCR are listed in Table S2 and **S5**  Supplementary Material 2

Genes (230): AHR LAMB3 OAS1 MBNL2 NTN4 GLRX2 SYNM HOXA11 RELB LIPA GIN1 DHRS3 ABCA4 CLIP4 IFNGR1 SCARB1 TGFBI CYP26A1 MAP7D2 ST3GAL1 KRT86 APLP1 BCAT1 ANKRD61 KRT81 CYP1A1 CFAP91 CALD1 CFAP251 CARMIL2 SEMA7A MARCHF10 MATR3 LXN SACK1A IGFBP6 SAMD4A VTCN1 TFRC TCIM CPNE4 TFPI2 AQP3 GGT1 ADPRH ARRDC4 CCDC33 CHAC1 SAMD9 CEACAM5 UNC13D GOLGA7B INHBA ALDH1A3 ADORA2B CD79A TIAM2 ELL2 UPP1 TEC CTH BTC AOX1 LOX CCPG1 DST HLA-C TMEM45B IGFBP3 STYK1 BASP1 ALPK3 TRIM16 RHCG OTULINL TRIM69 TNFAIP8 RLF CST6 SLC45A3 FAIM DSC2 VGF ZSCAN5A CALHM6 SDCBP2 STOML1 BMP1 SPTBN1 WNT10B CTSZ LIPH N4BP3 SOX9 KPNA7 CCDC17 DYNLT2 NBPF11 SLC2A12 CEACAM6 TXNRD1 PLAC8 DNAJC25 TRIM21 H3C8 ANGPTL4 FN1 AKAP17A SPOCK1 HLA-DRB5 KRT83 SLC7A5 ZNF93 ZNF92 STING1 ASNS MEX3B ITPR1 TEX22 HLA-A MTUS1 RIMKLA PDCD2L DOK3 MUC5AC SLC2A6 P2RY6 PHLDB2 SLC12A2 LAMC2 SCNN1G RAI14 ITGB5 ATOH8 ADGRF4 BPIFB1 LAMA3 ABCG2 PPAN CEMIP PERM1 DNER HLA-B NDRG1 ADM2 POLR1C ITGA5 HK2 PLA2G10 KRT7 ACKR2 SLC16A9 CASP14 TGM2 FBN1 SLC28A1 ANO6 DIO2 LSMEM1 MFSD1 TSPAN5 CDA ZNF66 GPRIN3 S100P RBCK1 GRK5 GLP2R NAV2 BHLHE41 DMRTA1 YEATS2 SLCO2A1 KANK3 BOP1 SEMA5B S100A9 PADI1 FYN SLC29A3 FAM13A SH2D4A SLC7A11 ADM LMLN GDPD5 FAT1 SLC41A2 ST3GAL4 RRP15 COX16 FGD5 HACD1 SLC9A7 HLA-DRB1 ITGA10 ARID5A STON2 DDIT4 NIM1K TARS1 EPAS1 TSKU ZNF532 BCAS1 PPARG SPNS2 UACA HRH1 STRA6 CLEC3A DAPK2 LOXL2 LIF SLC3A2 CXCR4 VEGFC POLR3B DIPK1A GALNT18 TRIM5 TMEM198 TESC FAM174B DNAH5 P2RY2 SELL HS6ST2 GAL MMD
Column: 12935_2023_3067_MOESM2_ESM.xlsx-233_protein_coding_genes-GeneName
Caption: [18]. All primers used for quantitative real-time PCR are listed in Table S2 and **S5**  Supplementary Material 2

Genes (5): HK2 VEGFC LIF TGFBI YY1
Column: 12935_2023_3067_MOESM1_ESM.docx-1-Target
Caption: lines and high (H1299 non-small lung cancer and MDA-MB-231 breast cancer cell lines; Figure **S1**)  Supplementary Material 1

Paper: PMC10634066
